Paper: PMC12586830
Gene lists read by software from the paper's tables and supplementary files (Rummagene). Names were converted to human gene symbols, whatever the organism studied; row order is not kept.

Column: 12672_2025_3888_MOESM2_ESM.xlsx-Sheet2-GENE
Genes (84): AARS2 ABHD17B ACIN1 ADAM32 AKR1D1 BCAS2 BCL2L1 BRK1 C5 CAPN7 CCNK CEP170 CEP72 CLASP1 CNOT11 COG7 COMMD6 COMMD7 CPD CPSF1 CUL4B CUTA DDX41 DENND2D DPY30 DRC7 DTD1 EEFSEC EMC2 ENDOG EXOC8 FASTKD2 FBXW11 FNBP4 GCLM GGA2 GSK3A HERC3 HM13 HMOX1 INPP1 ITSN1 IWS1 KIAA2013 KRT1 KRT6B LANCL2 LLGL2 LSM6 METTL4 MRTFB MSI2 MSLN MSMO1 MYCBP MYH11 NCS1 NMI NR3C1 NUP54 OSBPL9 PAPSS1 PCDH7 PICALM PIP4K2A POLR1D POLR2A POTEJ RBBP4 RCOR3 RNASEH1 RNF40 RPL35 RPL37A SAP18 SLC35B2 SUCLG2 TBC1D2 TNFRSF10B TNFRSF21 TOM1 TUBGCP4 WDR3 ZFAND5
